Paper: PMC6788307
Source: Rummagene, which extracts columns of genes from supplementary tables. Genes are given as human symbols even where the study used another organism, and not in the table's order.

Column: Table_4.XLSX-gct_ddct_major_tropica_comp_mar-Feature
Caption: extracted using the Extract Comparative Marker Selection package and are provided in Tables S3, **S4**  Click here for additional data file
Genes (17): ANKRD37, ATP5F1B, CASP4, CCL4, CCL5, CCR5, CD8B, CXCL9, GZMA, GZMB, LDHA, MPO, NT5C3A, PIP, PRF1, RORC, SERP1

Column: Table_3.XLSX-s3_naive_vs_cl_scores-Feature
Caption: analysis were extracted using the Extract Comparative Marker Selection package and are provided in **Tables S3**  Click here for additional data file
Genes (108): ACACA, APOBEC3A, APOBEC3D, APOBEC3G, ARG1, ARG2, ASCC3, BECN1, CASP4, CCL3, CCL4, CCL5, CCL8, CCR5, CD14, CD38, CD3G, CD4, CD40, CD8A, CD8B, CGAS, CXCL10, CXCL8, CXCL9, CXCR1, DRAM1, ELF1, ENTPD1, FABP4, FAS, FASN, FCGR3A, FLG2, GBP5, GNLY, GZMB, HIF1A, HK1, HK2, HPSE, IDO1, IFI44L, IFNAR1, IFNAR2, IFNB1, IFNG, IFNL3, IL10, IL10RA, IL12A, IL13, IL15, IL17A, IL1B, IL22, IL2RA, IRF1, IRF2, IRF3, IRF7, IRF9, LDHA, MAP3K14, MAVS, MPO, MS4A1, MS4A4A, MT-ND1, NLRP3, NR1H2, NR1H3, NT5C3A, NT5E, OASL, P2RY6, PDK1, PKM, PPARGC1A, PPARGC1B, PRF1, RCOR2, RPS11, S100A8, SCGB2A2, SCO2, SDHA, SERP1, SERPINA12, SIRT1, SIRT2, SIRT4, SIRT5, SIRT7, SLC15A3, SLC2A1, STING1, SUN2, TBX21, TGFB1, TNF, TNFRSF10A, TREX1, TRIM22, TRIM25, TRIM56, UQCRC1, UQCRC2

Column: Table_3.XLSX-s3_naive_vs_cl_scores-Description
Caption: analysis were extracted using the Extract Comparative Marker Selection package and are provided in **Tables S3**  Click here for additional data file
Genes (74): APOBEC3A, APOBEC3D, APOBEC3G, ASCC3, CCL4, CCL8, CCR5, CD14, CD38, CD4, CD40, CD8A, CXCL10, CXCL8, CXCL9, DRAM1, ELF1, ENTPD1, FABP4, FAS, GBP5, HK2, IDO1, IFI44L, IFNAR1, IFNAR2, IFNG, IFNL3, IL10, IL10RA, IL13, IL15, IL17A, IL22, IL2RA, IRF1, IRF2, IRF3, IRF7, IRF9, LDHA, MAP3K14, MAVS, MS4A4A, MT-ND1, NLRP3, NR1H2, NR1H3, NT5C3A, NT5E, OASL, P2RY6, PDK1, PPARGC1A, PPARGC1B, RCOR2, RPS11, S100A8, SCO2, SDHA, SERP1, SLC15A3, SLC2A1, STING1, SUN2, TBX21, TNF, TNFRSF10A, TREX1, TRIM22, TRIM25, TRIM56, UQCRC1, UQCRC2

Column: Table_2.XLSX-S2_ddct_healthy_vs_CL-NAME
Caption: The ΔΔct values were directly employed in all subsequent analyses and are provided in **Table S2**  Click here for additional data file
Genes (167): ACACA, ACACB, AHR, ANKRD37, APOBEC3A, APOBEC3D, APOBEC3G, ARG1, ARG2, ASCC3, ATP5F1B, BECN1, BST2, CASP4, CASP5, CCL2, CCL3, CCL4, CCL5, CCL8, CCR5, CD14, CD38, CD3G, CD4, CD40, CD8A, CD8B, CGAS, CH25H, CPT1A, CXCL10, CXCL8, CXCL9, CXCR1, DCD, DDIT4, DDX60, DRAM1, ELF1, ENTPD1, FABP4, FAS, FASN, FCGR3A, FLG2, GBP5, GNLY, GZMA, GZMB, HIF1A, HK1, HK2, HMGB1, HPSE, IDO1, IFI44L, IFI6, IFIH1, IFITM1, IFITM3, IFITM5, IFNA1, IFNA2, IFNAR1, IFNAR2, IFNB1, IFNG, IFNL3, IFNLR1, IL10, IL10RA, IL12A, IL12B, IL13, IL15, IL17A, IL18, IL1A, IL1B, IL22, IL23A, IL2RA, IL33, IL4, IL6, IL7, IRF1, IRF2, IRF3, IRF7, IRF9, ISG15, JADE2, KRT27, LDHA, MAP3K14, MAVS, MMP1, MOV10, MPO, MS4A1, MS4A4A, MT-ND1, MX1, NAMPT, NLRP3, NOS2, NR1H2, NR1H3, NT5C3A, NT5E, OASL, OMA1, P2RY6, PDK1, PIP, PKM, PML, PPARG, PPARGC1A, PPARGC1B, PRF1, PTN, PYCARD, RCOR2, RIGI, RORC, RPS11, RSAD2, RTP4, S100A8, S100A9, SCGB1D2, SCGB2A2, SCO2, SDHA, SERP1, SERPINA12, SIRT1, SIRT2, SIRT3, SIRT4, SIRT5, SIRT6, SIRT7, SLC15A3, SLC2A1, SLC2A4, SSBP3, STING1, SUN2, TBX21, TBX3, TDO2, TGFB1, TNF, TNFRSF10A, TREX1, TRIM22, TRIM25, TRIM5, TRIM56, UCP2, UQCRC1, UQCRC2, USP18

Column: Table_2.XLSX-S2_ddct_healthy_vs_CL-Description
Caption: The ΔΔct values were directly employed in all subsequent analyses and are provided in **Table S2**  Click here for additional data file
Genes (107): ANKRD37, APOBEC3A, APOBEC3D, APOBEC3G, ASCC3, CCL4, CCL8, CCR5, CD14, CD38, CD4, CD40, CD8A, CH25H, CXCL10, CXCL8, CXCL9, DDIT4, DDX60, DRAM1, ELF1, ENTPD1, FABP4, FAS, GBP5, HK2, HMGB1, IDO1, IFI44L, IFI6, IFIH1, IFITM1, IFITM3, IFITM5, IFNAR1, IFNAR2, IFNG, IFNL3, IFNLR1, IL10, IL10RA, IL13, IL15, IL17A, IL18, IL22, IL2RA, IL33, IL4, IL6, IL7, IRF1, IRF2, IRF3, IRF7, IRF9, ISG15, JADE2, LDHA, MAP3K14, MAVS, MMP1, MOV10, MS4A4A, MT-ND1, MX1, NAMPT, NLRP3, NR1H2, NR1H3, NT5C3A, NT5E, OASL, OMA1, P2RY6, PDK1, PML, PPARGC1A, PPARGC1B, RCOR2, RIGI, RPS11, RTP4, S100A8, S100A9, SCO2, SDHA, SERP1, SLC15A3, SLC2A1, SLC2A4, SSBP3, STING1, SUN2, TBX21, TBX3, TNF, TNFRSF10A, TREX1, TRIM22, TRIM25, TRIM5, TRIM56, UCP2, UQCRC1, UQCRC2, USP18

Column: Table_1.XLSX-Sheet1-6PGDH
Caption: this study were designed using the AutoPrime software, and their sequence is provided in **Table S1**  Click here for additional data file
Genes (167): ACACA, ACACB, AHR, ANKRD37, APOBEC3A, APOBEC3D, APOBEC3G, ARG1, ARG2, ASCC3, ATP5F1B, BECN1, BST2, CASP1, CASP4, CASP5, CCL2, CCL3, CCL4, CCL5, CCL8, CCR5, CD38, CD3G, CD4, CD40, CD8A, CD8B, CGAS, CH25H, CXCL10, CXCL8, CXCL9, CXCR1, DCD, DDIT4, DDX60, DRAM1, ELF1, ENTPD1, FABP4, FAS, FASN, FCGR3A, FLG2, FOXP3, GAPDH, GBP5, GNLY, GZMA, GZMB, HIF1A, HK1, HK2, HMGB1, HPSE, IDO1, IFI44L, IFI6, IFIH1, IFITM1, IFITM3, IFITM5, IFNA1, IFNA2, IFNAR1, IFNAR2, IFNB1, IFNG, IFNL3, IFNLR1, IL10, IL10RA, IL12A, IL12B, IL13, IL15, IL17A, IL18, IL1A, IL1B, IL22, IL23A, IL2RA, IL33, IL4, IL4R, IL6, IL7, IRF1, IRF2, IRF3, IRF7, IRF9, ISG15, JADE2, KRT27, LDHA, MAP3K14, MAVS, MMP1, MOV10, MPO, MS4A1, MS4A4A, MT-ND1, MX1, NAMPT, NLRP3, NOS2, NR1H2, NR1H3, NT5C3A, NT5E, OASL, OMA1, P2RY6, PDK1, PIP, PKM, PML, PPARG, PPARGC1A, PPARGC1B, PRF1, PTN, PYCARD, RCOR2, RIGI, RORC, RPS11, RPS18, RSAD2, RTP4, SCGB1D2, SCGB2A2, SCO2, SDHA, SERP1, SERPINA12, SIRT1, SIRT2, SIRT3, SIRT4, SIRT5, SIRT6, SIRT7, SLC15A3, SLC25A28, SLC2A1, SSBP3, STING1, SUN2, TBX21, TBX3, TDO2, TGFB1, TNF, TNFRSF10A, TREX1, TRIM22, TRIM25, TRIM5, TRIM56, UQCRC1, UQCRC2, USP18
